Paper: PMC11809879
Source: Rummagene, which extracts columns of genes from supplementary tables. Genes are given as human symbols even where the study used another organism, and not in the table's order.

Column: pone.0318747.s002.xlsx-Full_results-S2_Table_Meta-analysis_results_for_245_genes_using_16_TC_expression_datasets
Genes (237): AANAT, ACHE, AGER, AIM2, ALB, ANXA2, AQP1, AQP5, ARHGDIB, ARRB2, ASCL2, ASMT, ATG5, AXL, B2M, BCL2, BCL6, BDNF, BMP6, BST2, C1QTNF3, C3, C6, CA2, CA6, CASP1, CASP3, CCL19, CCL2, CCL5, CCR5, CD14, CD19, CD200R1, CD226, CD274, CD4, CD40LG, CD6, CD68, CD70, CD72, CDH1, CFH, CFL1, CFTR, CHRM3, CLDN1, CLDN3, CLDN4, CR2, CREBBP, CRP, CST3, CST4, CTSS, CX3CL1, CXCL10, CXCL11, CXCL13, CXCL8, CXCL9, CXCR3, CXCR4, CXCR5, CYCS, CYP19A1, CYP1A1, DNASE1, DNMT1, DNMT3B, DPP7, EBI3, EDA, EDAR, EGF, ENO1, EP300, ETS1, EZH2, EZR, FAS, FASLG, FCER2, FGA, FLT3LG, FLT4, FOXO1, FOXP3, FSTL1, G6PD, GAS6, GAST, GLS, GPR78, HLA-DRA, HMGB1, HSP90B1, HSPA5, ICAM1, ICOS, ICOSLG, ID3, IFI27, IFITM1, IFNG, IFNL1, IL10, IL11, IL13, IL17A, IL17F, IL18, IL1A, IL1B, IL2, IL21, IL22, IL25, IL2RA, IL33, IL33R, IL34, IL36A, IL37, IL38, IL4, IL5, IL6, IL7, IL7R, INSR, IRAK1, IRF1, IRGM, ITPR2, KAT2B, KLK1, LACRT, LAMP3, LBP, LCN1, LCN2, LEPR, LGALS1, LGALS3, LILRA3, LIN28B, LTF, LYZ, MDM2, MECP2, MERTK, MIF, MMP2, MMP3, MMP9, MUC1, MUC5AC, MYD88, NCR1, NCR3, NGF, NLRP3, NOS2, NPY, NTRK1, P2RX7, P4HB, PAX3, PAX6, PDCD1, PDIA4, PLA2G7, POU2AF1, PPBP, PRKCD, PRL, PSMB9, PTPRC, PYCARD, REG1A, RELA, RETN, RORA, RORC, RPS6KA5, RSAD2, S100A8, S100A9, S1PR1, SELL, SERPING1, SERPINH1, SIGLEC5, SLC4A2, SLPI, SOCS1, SOCS3, SPTAN1, SSB, STAT1, STAT3, STIM1, STIM2, STX4, SYT1, TBX21, TCL1A, TFF3, TGFB1, TGM2, TIGIT, TIMP1, TLR10, TLR2, TLR3, TLR4, TLR6, TLR7, TLR9, TNF, TNFRSF18, TNFSF10, TNFSF13, TNFSF13B, TNFSF18, TNFSF4, TOR3A, TRIM21, TSLP, TYRO3, VAMP8, VCAM1, VIP, VIPR2, WFDC2

Column: pone.0318747.s002.xlsx-Significant_ones-Gene; pone.0318747.s003.xlsx-Reference_Table-Unnamed_1
Genes (7): CLDN1, LCN2, LGALS1, LTF, PLA2G7, TFF3, TIMP1

Column: pone.0318747.s003.xlsx-Reference_Table-Unnamed_9
Genes (6): CLDN1, LCN2, LTF, PLA2G7, TFF3, TIMP1
